Paper: PMC4346504
Gene lists read by software from the paper's tables and supplementary files (Rummagene). Names were converted to human gene symbols, whatever the organism studied; row order is not kept.

Column: v1.xml-Table_3-Gene_Name
Genes (22): THRB, SLC31A1, PHACTR2, EPHA4, PKNOX1, TRAF7, ADD2, BICRAL, CBFA2T3, NEK6, TGFBR2, FZD4, GSE1, MKNK2, AKAP13, DDAH1, ESR1, RBM24, SEMA4G, SCN5A, KBTBD8, ERGIC1
